Paper: PMC6103258
Gene lists read by software from the paper's tables and supplementary files (Rummagene). Names were converted to human gene symbols, whatever the organism studied; row order is not kept.

Column: sdata2018170.nxml--Protein
Caption: and auxiliary subunits, in CMCs (see Fig. 1 and Tables 1, Tables 2 and **Tables 3**)  Expression of other ion channelsASIC3ASIC1ASIC4ASIC2AQP1AQP7AQP8AQP4AQP11AQP6AQP2AQP5AQP9AQP12AQP3MIPCLCN4CLCN7CLCN3CLCN6CLCN1CLCN2CLCKBCLCN5CLCKACFTRANO10ANO8BEST3ANO4ANO1ANO5ANO6ANO3BEST1ANO9BEST2ANO2ANO7CLIC4CLIC5CLIC1CLIC3CLIC6CXA1CXA3CXG1CXA4CXA5CXA6CXG2CXD3CXB5CXG3CXB2CXA10CXA8CXB1CXB3CXB4CXB6CXD2CXD4GJE1ITPR1ITPR2ITPR3PANX2PANX1PANX3RYR2RYR3RYR1NALCNSCNNASCNNBSCNNG
Genes (54): CLCN7, CLCN4, ANO1, CLCN2, PANX3, CLIC1, CLCNKB, ANO10, CLIC6, RYR1, RYR2, CFTR, AQP7, AQP1, RYR3, BEST2, ANO7, ANO5, BEST1, PANX2, ANO9, AQP5, ANO3, AQP2, AQP11, AQP9, CLCN1, CLIC5, AQP12A, ASIC2, CLCN5, ASIC3, ITPR3, AQP6, ANO6, CLCN3, MIP, BEST3, CLIC3, ANO8, ASIC1, NALCN, AQP4, ANO2, ITPR1, CLCN6, CLIC4, GJE1, PANX1, ASIC4, AQP8, ITPR2, AQP3, ANO4
